Paper: PMC10120510
Source: Rummagene, which extracts columns of genes from supplementary tables. Genes are given as human symbols even where the study used another organism, and not in the table's order.

Column: 12065_2023_Article_846.pdf-5-F1
Genes (6): ATP5PF, F8, F7, F2, F3, F5
